Gene lists read by software from the paper's tables and supplementary files (Rummagene). Names were converted to human gene symbols, whatever the organism studied; row order is not kept.

Genes (114): ABL2 AKT1 ANO1 APOC2 APP ATRX BCAR3 BSG CAB39 CAMK1 CAMK2A CAMK2B CAMK2N1 CCL2 CCND1 CD40LG CDC14A CDK2 CDK5 CDK5R1 CDK5R2 CDK6 CDKL5 CIP2A CLK1 CSNK1D CSNK2A1 CYP2J2 DAB1 DAPK1 DYRK1A ECD EGF EPHA2 ERBB2 ERG F2 FER FN1 FRAT1 FRK GH1 GJA8 GNA12 GRM5 HNRNPK HSPB1 IGF1 IL1B INS INSR ITGA3 ITGA5 ITGB1 JAM2 JAM3 MAP3K1 MAPK8IP3 MAPT MARK2 MLST8 NEFH NPC1 NPY NRG1 NTN1 ODC1 PAK1 PAK5 PIM1 PLPP3 PPME1 PPP1CA PPP2CA PPP2R5C PPP3R1 PRKAA1 PRKAA2 PRKCD PRKCG PRKCQ PSEN1 PSIP1 PTN PTPN14 PTPRA PTPRF RAC1 RAP1B RBM3 RET RETN RPS6KB1 RPTOR SCT SDC3 SET SHC3 SIK2 SOD1 SRP54 SRPK1 SRPK2 STIM1 STK11 STRADA TLR4 TNIK TTBK2 UHMK1 ULK2 VPS35 VTN YWHAH
Column: mmc1.xlsx-Supplementary_Table_S11-Supplementary_Table_S11_Exploratory_upstream_regulator_analysis_by_IPA_of_phosphoproteins_significantly_altered_by_shTtbk1_treatment_FC_1_3_-1_3_p_0_05

Paper: PMC13813985
